Paper: PMC7616038
Source: Rummagene, which extracts columns of genes from supplementary tables. Genes are given as human symbols even where the study used another organism, and not in the table's order.

Column: EMS196092.nxml-Table_1-Pathway
Genes (21): P2RY8 SAMHD1 PEPD C2 TLR7 NLRC4 DNASE1L3 SLC7A7 TREX1 MAN2B1 C3 UNC93B1 SH2B3 BACH2 DNASE2 DOCK8 PACSIN1 LRBA ISG15 FCN3 SAT1
